Paper: PMC5075240
Gene lists read by software from the paper's tables and supplementary files (Rummagene). Names were converted to human gene symbols, whatever the organism studied; row order is not kept.

Column: v1.xml-Table_1-Organism
Genes (12): TRPV3, TRPV6, TRPV4, TRPM7, TRPM2, TRPC3, PKD1, TRPV1, PKD2L1, TRPV2, PKD2, TRPA1
